Gene lists read by software from the paper's tables and supplementary files (Rummagene). Names were converted to human gene symbols, whatever the organism studied; row order is not kept.

Genes (54): PROK1, LPAR3, PLCB3, STUB1, TRH, UBC, NGFR, DAB2, CXCR4, PIK3CA, HSPB1, UTS2, STXBP1, AGT, GNG2, APP, ADORA3, BDKRB2, PIK3CG, ANXA1, C3, CDK1, HSPA1A, GAPDH, CASP3, JUN, GNA15, GNA13, NMU, BCAP31, NMUR1, MCHR2, GNB1, AGTR1, CHRM2, COPS5, MCHR1, FPR2, PDIA3, HSPA5, YWHAZ, OPRK1, RLN3, CNR1, HRH4, LPAR1, AGTR2, NPSR1, NMUR2, UTS2B, LPAR2, BDKRB1, PMCH, CCL27
Column: 12859_2014_432_MOESM5_ESM.pdf-0-Unnamed_0

Genes (58): RXFP4, P2RY12, P2RY11, PLCB1, EDNRB, GNRH1, GRP, GNA12, POMC, GHRL, PIK3R1, GPR68, PYY, GPER1, GHSR, HEBP1, F2RL1, PENK, P2RY14, EDNRA, GNAI3, CXCR3, PROKR2, SSTR2, LPAR4, GPR65, HRH1, GPR55, GPR18, HRH3, GNAI1, GPR4, PROKR1, NPBWR1, P2RY1, DRD3, GNAI2, NPB, HTR5A, ACKR3, NMBR, LPAR6, P2RY13, GABBR2, PDYN, NPW, GNRHR, NFKB1, HTR2A, MTNR1A, GABBR1, OPN4, GRPR, RXFP3, FPR3, HCAR2, PLCB2, NMB
Column: 12859_2014_432_MOESM5_ESM.pdf-1-SSTR3

Genes (59): HTRA2, MEFV, ECE1, F12, GSK3A, KLK2, MBP, HOMER2, GPALPP1, EPB41L3, RETREG2, NLRP3, NFASC, EXOC6, HADH, KLK6, HADHB, L1CAM, KIAA0319L, ITM2B, GPC1, F10, MMP14, HTRA1, MMP17, LDLRAP1, MMP9, MED12, HMOX2, LRP1, MMP2, EPB41, KLC1, LRP8, FKBP1A, NF1, LRP1B, IFIT3, ITM2A, F7, IDE, HSP90B1, NCAM1, ERP44, MAPK8IP2, LAMA1, HSD17B10, NECAB3, MMEL1, GPNMB, MAST1, LYL1, LYPD3, FLOT2, HMOX1, HSPB6, MAT1A, NEFL, FANCM
Column: 12859_2014_432_MOESM5_ESM.pdf-1-DPEP1

Genes (59): DDB1, NOTCH1, NPSR1, BDKRB2, GFAP, HRH4, MAPK8, ADAM17, GNB1, TNF, MAPK3, BDKRB1, NMU, HSPD1, AGT, AGTR2, XIAP, CLU, PRKN, AGTR1, P2RY11, GSN, HMGB1, CDC37, FOS, MYH9, NMUR2, FPR2, PSEN1, PIN1, UNG, LPAR1, PLCB1, MCHR1, LPAR3, GNA13, GSK3B, RCN2, CASP1, MCHR2, PMCH, PLCB2, APLP1, SHC1, MAPK1, NAE1, ACTB, HSPA4, CAV1, TUBB, TGM2, CNR1, SET, NMUR1, ITGB5, GNG2, OPRK1, CSNK2A1, CBFB
Column: 12859_2014_432_MOESM5_ESM.pdf-1-ABL1

Genes (58): RXFP4, PLCB1, P2RY13, OPN4, GNRHR, PIK3R1, NPW, HRH3, P2RY12, GABBR1, GPR55, LPAR4, P2RY11, MDM2, GHRL, GABBR2, PYY, P2RY1, SSTR2, RELA, HTR5A, PROKR2, POMC, PDYN, GHSR, NPB, HSP90AA1, LPAR6, GRPR, FPR3, GNRH1, HTR2A, EDNRB, GPR18, GPR68, PROKR1, GNA12, GNAI3, F2RL1, NMBR, GPR4, P2RY14, SSTR3, GNAI1, GRP, HEBP1, NMB, RXFP3, HRH1, HSPA8, HCAR2, NPBWR1, GNAI2, PLCB2, PENK, GPER1, MTNR1A, GPR65
Column: 12859_2014_432_MOESM5_ESM.pdf-1-TRH

Genes (51): CCL21, S1PR3, GALR1, S1PR1, CHRM5, GNAQ, UCHL1, HSP90AA1, OXER1, CCR10, HSPA8, ARHGEF1, ADORA2A, PTGDR2, GRB2, CXCL12, CCR2, LTB4R2, S1PR5, GNA14, F2RL3, S1PR2, CCR7, PIK3R3, C5, CCL20, CCL5, GPRC6A, NPFFR1, CHRM3, C3AR1, APLN, APLNR, NPY1R, PROK2, F2RL2, CXCL10, GNA11, NTSR2, AVPR1A, NPFFR2, PIK3R2, MDM2, ADRA1A, PTGFR, CXCL16, GNAZ, PTGER3, RELA, PTAFR, NPY5R
Column: 12859_2014_432_MOESM5_ESM.pdf-2-CXCL9

Genes (49): TNFRSF21, SRGAP3, PITRM1, SMUG1, OSTC, TOMM5, TSPAN6, NUMBL, TGFB2, PGAM1, SLC40A1, SEC22C, SORL1, CDC50B, PI4K2A, PREP, TMEM191C, TMCC2, PPID, TPD52L2, PRSS1, SYNRG, SNX17, TGFB1, PRSS2, RELN, TMEM191B, PDIA6, TXNIP, NUMB, CDC50A, PRSS3, OAT, SERPINA3, TM2D1, P2RX7, PCBD1, SUGT1, SPARCL1, TBC1D7, RNF32, PAK3, PLG, THBS1, SPON1, TMEFF2, TMPRSS12, SSPN, PPP1R2
Column: 12859_2014_432_MOESM5_ESM.pdf-2-NOTCH2

Genes (51): CDC50A, TTR, SORL1, SPARCL1, SPTAN1, TMEM191B, TGFB1, TGFB2, TAF9, SYNRG, S1PR3, UTS2B, SLC40A1, TP53BP2, SUGT1, TAF15, TMCC2, SSTR3, TSPAN6, RXFP4, BRCA1, STX5, TBC1D7, S1PR1, SSPN, TM2D1, RPN2, SSTR2, TMPRSS12, TMEFF2, SNX17, TRH, RTN4R, RXFP3, SRGAP3, UTS2, SPON1, SMUG1, SERPINA3, S1PR2, TXNIP, CDC50B, TMEM191C, TNFRSF21, SEC22C, THBS1, TPD52L2, TRIO, TOMM5, CASP6, S1PR5
Column: 12859_2014_432_MOESM5_ESM.pdf-2-CHRM2

Genes (51): NPY5R, CCR10, PIK3R2, C5, CXCR3, CXCL16, ARHGEF1, NTSR2, CHRM5, ADRA1A, DRD3, GNAZ, PTGDR2, S1PR3, AVPR1A, GALR1, PTAFR, PIK3R3, CCL5, APLNR, ACKR3, S1PR5, GRB2, CXCL10, ADORA2A, F2RL3, UCHL1, GNAQ, S1PR1, NPFFR2, PTGFR, GNA14, F2RL2, LTB4R2, NPFFR1, CCR7, PROK2, APLN, S1PR2, C3AR1, CCL21, CCL20, CXCL9, CHRM3, GPRC6A, OXER1, PTGER3, NPY1R, GNA11, CCR2, CXCL12
Column: 12859_2014_432_MOESM5_ESM.pdf-2-EDNRA

Genes (51): TNF, CD99, ADCY2, MAPT, PLCB4, PSEN1, ARHGEF12, ADCY4, SHC1, ADCY5, HSP90AB1, TUBB, PIN1, ADRA2A, GSK3B, MAPK8, UNG, SNCA, XIAP, TRIO, CD81, FBLN1, KALRN, CCL28, SYVN1, ADCY7, ARHGEF25, CASP1, GRK5, ABL1, ADCY6, ADCY8, ADCY9, ITGB1, ACTB, NSF, MAPK1, NOTCH1, HSPD1, ADORA1, SET, GSN, HMGB1, TGM2, ADCY3, PRKN, RCN2, GRK2, CCKBR, APLP2, ADCY1
Column: 12859_2014_432_MOESM5_ESM.pdf-3-F2R

Genes (51): GRB2, ITGB1, CDK1, PROK1, CASP3, ADORA3, PDIA3, UCHL1, GAPDH, PLCB3, RELA, HSP90AB1, HSP90AA1, MDM2, TGM2, HSPB1, NGFR, NFKB1, ABL1, MAPK1, GNA15, SNCA, SHC1, HSPA8, YWHAZ, BCAP31, UBC, ACTB, LPAR2, CD81, STUB1, HSPA1A, MAPT, STXBP1, ADAM17, JUN, HMGB1, HSPD1, NSF, RLN3, APLP2, ANXA1, CCL27, DAB2, PIK3CG, HSPA5, CD99, COPS5, SYVN1, FBLN1, PIK3CA
Column: 12859_2014_432_MOESM5_ESM.pdf-3-APP

Genes (49): PPID, PTGFR, PRSS3, PREP, PROKR2, RANBP9, OSTC, PLG, PLD1, NTSR2, NPY5R, PLCB4, PTAFR, PYY, PI4K2A, RELN, OAT, NPW, PPIB, PAK3, PDIA6, PDYN, PENK, PGAM1, PRNP, PIK3R3, PTGER3, PDIA4, PRSS1, PSEN2, POMC, OPN4, PPP1R2, PCBD1, PIK3R2, PPIA, NUMB, PITRM1, P2RY1, PROK2, OXER1, PRSS2, P2RX7, P2RY12, PROKR1, NPY1R, NUMBL, P2RY13, P2RY14
Column: 12859_2014_432_MOESM5_ESM.pdf-3-RNF32

Genes (51): HSPA4, NSF, PSEN1, PIN1, GRK5, ADCY6, TNF, SYVN1, ADCY7, SET, CCKBR, HSP90AB1, ADCY2, MAPK3, UNG, CD81, ADCY1, ADCY9, KAT5, GRK2, KALRN, ADORA1, TRIO, MAPK1, HMGB1, ADRA2A, ADCY8, TUBB, PRKN, NOTCH1, GSK3B, ITGB1, FBLN1, ARHGEF25, FOS, ADCY5, ADCY3, ADCY4, GSN, SHC1, CCL28, SNCA, MAPT, ABL1, TGM2, HSPD1, ARHGEF12, PLCB4, MAPK8, APLP2, GFAP
Column: 12859_2014_432_MOESM5_ESM.pdf-3-F2R_1

Genes (51): HSPG2, MAPK8IP1, MAP3K11, STX5, CASP6, GFAP, TAF15, MAP3K5, KAT5, BRCA1, NFKB2, TTR, CBFB, APLP1, NAE1, SPTAN1, ITGB5, CDC37, FOS, PPIA, MAPK3, HSPB8, HYOU1, HSPA4, NID1, ADAM17, RPN2, TP53BP2, LINGO1, CSNK2A1, CALR, GTF2F2, ATF6, CLU, DDB1, CANX, PDIA4, PRNP, COL1A2, MAPK10, MME, RTN4R, MYH9, HGS, TAF9, CAV1, CRYAB, PLD1, PPIB, RANBP9, NCSTN
Column: 12859_2014_432_MOESM5_ESM.pdf-4-PSEN2

Genes (51): BRCA1, BDKRB2, DDB1, LPAR1, CXCR4, HSPA4, EDNRA, GABBR1, MTNR1A, GNB1, F2RL1, GFAP, CDC37, BDKRB1, C3, FPR2, GNG2, PIK3R1, MYH9, GSK3B, MAPK8, PLCB2, ITGB5, MAPK3, FOS, PRKN, TNF, TUBB, CLU, MCHR1, CASP6, CBFB, GABBR2, XIAP, AGTR1, AGT, UNG, PSEN1, CAV1, SET, CASP1, PLCB1, CSNK2A1, NOTCH1, RCN2, PIN1, EDNRB, LPAR3, ARHGEF1, GSN, NAE1
Column: 12859_2014_432_MOESM5_ESM.pdf-4-APLP1

Genes (51): LYPD3, LRP1B, MEFV, LTB4R2, ITM2B, NF1, MBP, LYL1, GPALPP1, MMP17, MMEL1, NEFL, MAPK8IP1, NPB, NID1, NPFFR1, MMP2, MMP9, KLK6, LPAR4, NPBWR1, KIAA0319L, LRP8, KAT5, KALRN, NFASC, MAPK8IP2, NLRP3, MAT1A, MAPK10, MAST1, NCSTN, NECAB3, LAMA1, KLK2, LINGO1, MMP14, MAP3K5, MED12, L1CAM, MAP3K11, NOTCH2, NFKB2, LDLRAP1, KLC1, LPAR6, NMB, NCAM1, MME, LRP1, NMBR
Column: 12859_2014_432_MOESM5_ESM.pdf-4-NPFFR2

Genes (51): CASP1, CBFB, TP53BP2, LINGO1, GTF2F2, PPIB, CREB1, ACTB, NAE1, PLD1, CREB3, NFKB2, CPEB1, PSEN2, CASP6, NID1, CANX, TAF9, MAPK8IP1, MYH9, DDB1, COL1A2, ADAM17, MAPK10, PRNP, CAV1, HYOU1, CD99, CALR, PPIA, CLU, SPTAN1, PDIA4, RTN4R, ACHE, MAP3K5, ATF6, RPN2, APLP1, MAP3K11, STX5, TTR, XIAP, RCN2, CRYAB, CDC37, NCSTN, ITGB5, TAF15, MME, RANBP9
Column: 12859_2014_432_MOESM5_ESM.pdf-4-CSNK2A1

Genes (51): AGRN, TSPAN6, ADAM10, CDC50A, APOA1, SYNRG, CREB3, SSPN, APBA2, RNF32, APBA1, TPD52L2, CDC50B, TMPRSS12, GANAB, SNX17, A2M, TGFB1, CPEB1, TMEFF2, CASP4, CDK5, TNFRSF21, THBS1, SMUG1, APCS, TMEM191C, SRGAP3, RELN, ACHE, BACE1, TOMM5, FTL, SERPINA3, FLOT1, COL25A1, TM2D1, SEC22C, SUGT1, APBB1, SORL1, SPON1, TMEM191B, CREB1, TMCC2, TXNIP, SPARCL1, TGFB2, SLC40A1, BCAP29, TBC1D7
Column: 12859_2014_432_MOESM5_ESM.pdf-5-GNAO1

Genes (50): PTGFR, CCKBR, HRH4, GNAQ, GNRHR, GNA11, LPAR6, CHRM2, GPR4, PROKR1, PROKR2, LPAR4, CHRM3, GNRH1, OPN4, ADRA1A, NPFFR2, NMBR, GRPR, OPRK1, CHRM5, GPR65, GHRL, GPR68, NMU, HRH1, PTAFR, NTSR2, CNR1, NMUR1, NMB, GRP, LTB4R2, PMCH, PROK2, AGTR2, NPSR1, GPRC6A, P2RY11, P2RY1, NMUR2, F2R, AVPR1A, F2RL3, HTR2A, GHSR, F2RL2, NPFFR1, GNA14, GNA13
Column: 12859_2014_432_MOESM5_ESM.pdf-5-MCHR2

Genes (50): HADH, HYOU1, GPNMB, GPR68, GRPR, HSP90B1, HOMER2, GPR18, GNRH1, GHRL, GNA14, GNA12, GPER1, GNAI2, PTGDR2, GPRC6A, HRH3, GSK3A, GNAI1, HRH1, GPC1, GNA11, HCAR2, GPR4, HTRA1, GNRHR, HSPB8, HSPB6, HGS, GPR55, GNAO1, GRK5, HMOX1, IDE, HTR5A, HADHB, HMOX2, GPR65, GTF2F2, GNAI3, HTRA2, HTR2A, IFIT3, GHSR, GNAZ, GNAQ, GRP, HEBP1, HSD17B10, HSPG2
Column: 12859_2014_432_MOESM5_ESM.pdf-5-ITM2A

Genes (50): SERPINA3, SUGT1, SEC22C, CDC50A, SNX17, TXNIP, TGFB1, FLOT1, APBA1, CDK5, SPARCL1, GANAB, THBS1, HGS, APOA1, TMEM191B, SMUG1, RNF32, TMPRSS12, APBB1, APBA2, FTL, SLC40A1, CDC50B, SORL1, SSPN, BACE1, BCAP29, TM2D1, TMEM191C, HSPB8, TOMM5, A2M, TNFRSF21, COL25A1, TMCC2, ADAM10, SPON1, TPD52L2, TGFB2, SRGAP3, TSPAN6, APCS, CASP4, RELN, GNAO1, AGRN, TMEFF2, SYNRG, TBC1D7
Column: 12859_2014_432_MOESM5_ESM.pdf-5-HSPG2

Genes (50): LRP8, GPALPP1, NCAM1, PRSS3, MAST1, PREP, P2RX7, PCBD1, MEFV, LAMA1, NLRP3, LRP1, NEFL, MMP17, MAT1A, PPID, PRSS2, PGAM1, MBP, MMEL1, KIAA0319L, KLK2, PDIA6, PITRM1, OAT, NFASC, PRSS1, NOTCH2, ITM2B, PLG, MMP2, NECAB3, LYL1, LYPD3, KLC1, NF1, PPP1R2, MED12, PI4K2A, OSTC, MAPK8IP2, KLK6, LDLRAP1, MMP9, NUMBL, L1CAM, LRP1B, PAK3, NUMB, MMP14
Column: 12859_2014_432_MOESM5_ESM.pdf-6-PRSSL1

Genes (51): CXCL16, CXCL12, GNAI2, CCR2, NPW, P2RY13, APLNR, NPY1R, PTGER3, HEBP1, GPR55, S1PR2, ADORA1, GPER1, C3AR1, CCL28, S1PR3, C5, DRD3, CXCL10, S1PR1, UTS2B, NPY5R, CXCR3, GNAI3, HCAR2, ACKR3, NPBWR1, APLN, OXER1, HTR5A, CXCL9, GPR18, GALR1, NPB, CCR7, CCL20, PTGDR2, GNAI1, GNA12, HRH3, CCR10, CCL5, P2RY14, FPR3, CCL21, ADRA2A, ADORA2A, S1PR5, UTS2, P2RY12
Column: 12859_2014_432_MOESM5_ESM.pdf-6-TRH

Genes (51): CRYAB, DLG4, DRD3, ACKR3, CXCL9, ECE1, F2RL2, F12, CPE, CNTN3, DAB1, FLOT1, CXCL16, CNTN1, CXCR3, ERP44, CPEB1, EPB41L3, DNM1, F2RL3, FLOT2, FKBP1A, CST3, CREB3, RETREG2, COL4A2, FTL, GALR1, DNAH1, CNTN4, CTSB, EPB41, CXCL10, FANCM, COL18A1, COL25A1, COL4A1, COL1A2, CXCL12, CTSD, COL4A6, FPR3, F2R, COL4A3, DPEP1, F7, COL4A5, EXOC6, CREB1, CNTN2, F10
Column: 12859_2014_432_MOESM5_ESM.pdf-6-GANAB

Genes (50): PPID, MMP17, OAT, LRP8, MMP14, PITRM1, PRSS1, MEFV, MED12, NECAB3, PLG, MMP9, MMP2, P2RX7, ITM2B, MAPK8IP2, MAST1, LYL1, NLRP3, GPALPP1, LRP1, PDIA6, MBP, LAMA1, PGAM1, PAK3, MAT1A, NUMB, KIAA0319L, PREP, PRSS2, NOTCH2, NUMBL, LRP1B, KLK2, NFASC, PI4K2A, MMEL1, KLC1, NF1, KLK6, NCAM1, LDLRAP1, OSTC, L1CAM, LYPD3, ITM2A, PPP1R2, NEFL, PCBD1
Column: 12859_2014_432_MOESM5_ESM.pdf-6-PRSS3

Genes (51): FANCM, COL18A1, HTRA1, CTSB, DAB1, ERP44, EPB41L3, FLOT2, COL4A3, DNAH1, EXOC6, HTRA2, HSP90B1, HSD17B10, CST3, FKBP1A, GSK3A, DLG4, COL4A6, CLSTN1, HOMER2, DNM1, CLPTM1L, ECE1, IDE, HADH, F10, IFIT3, RETREG2, COL4A2, F7, COL4A1, HADHB, CNTN2, EPB41, CTSD, CHRNA7, CNTN4, GPNMB, CLSTN3, CHRNB1, CPE, F12, DPEP1, GPC1, HMOX2, COL4A5, HMOX1, CNTN1, HSPB6, CNTN3
Column: 12859_2014_432_MOESM5_ESM.pdf-7-ITM2A

Genes (51): CALR, GANAB, APBA1, SSTR3, GRK5, ADCY2, COL1A2, GNAZ, BACE1, CASP4, A2M, ADCY5, FTL, APCS, CREB1, BCAP29, GTF2F2, APOA1, ADAM10, ADCY9, COL25A1, ADCY3, ADCY6, SSTR2, POMC, APBB1, CRYAB, RXFP3, CANX, GNAO1, RXFP4, CREB3, HSPB8, AGRN, PYY, ATF6, FLOT1, HSPG2, CPEB1, APBA2, HGS, ADCY4, ARHGEF12, ACHE, ADCY1, PENK, ADCY8, ARHGEF25, CDK5, GRK2, ADCY7
Column: 12859_2014_432_MOESM5_ESM.pdf-7-PDYN

Genes (51): CALR, CAPZA2, APLN, CAT, CHRNB1, APBB2, AVPR1A, CHRNA7, BGN, CCKBR, CHRM5, BACE1, CCL28, APPBP2, ARHGEF12, CASP4, BNIP2, CCL21, CCHCR1, APBB3, CD36, C5, CLPTM1L, CHRM3, BLMH, CCL5, ARHGEF25, APOA2, ATF6, APCS, CAMLG, CCL20, APEH, CASP8, APLNR, APBB1, CLSTN1, CCR10, CANX, APOE, CCR2, BCAP29, APOA1, C3AR1, CDK5, APMAP, CD14, BACE2, CALU, CCR7, CAPZA1
Column: 12859_2014_432_MOESM5_ESM.pdf-7-CLSTN3

Genes (51): CLPTM1L, EXOC6, CPE, ERP44, COL18A1, CTSB, CLSTN1, CLSTN3, DNM1, FKBP1A, CD36, DNAH1, GPC1, HMOX1, GPNMB, F10, HTRA1, COL4A5, HMOX2, CNTN1, F12, CNTN2, DLG4, COL4A3, FLOT2, HOMER2, GSK3A, HSP90B1, IDE, CTSD, FANCM, F7, COL4A6, CHRNA7, DPEP1, CNTN3, CST3, HADHB, COL4A2, COL4A1, CNTN4, HSD17B10, HTRA2, HSPB6, DAB1, ECE1, CHRNB1, EPB41L3, HADH, EPB41, RETREG2
Column: 12859_2014_432_MOESM5_ESM.pdf-7-IFIT3

Genes (30): ADNP, CD14, APBB3, APMAP, BNIP2, BLMH, CALU, CCHCR1, CASP8, BGN, ADAM8, ACE, ADAM9, APEH, ABCB1, APOE, APPBP2, APBB2, BACE2, ALB, CAMLG, APOA2, APBA3, CAPZA1, AGER, AP1M2, ADAM33, ACBD3, CAT, CAPZA2
Column: 12859_2014_432_MOESM5_ESM.pdf-8-CD36

Genes (30): RANBP9, MAP3K5, PRNP, TTR, PPIA, PSEN2, KALRN, NID1, MAP3K11, TAF9, RTN4R, PDIA4, MAPK8IP1, PLCB4, TRIO, NCSTN, TP53BP2, MME, PPIB, LINGO1, NFKB2, STX5, PIK3R2, KAT5, RPN2, TAF15, MAPK10, SPTAN1, PLD1, PIK3R3
Column: 12859_2014_432_MOESM5_ESM.pdf-8-HYOU1

Genes (30): AGRN, ADRA1A, ADORA1, ADNP, ADCY8, ACBD3, ADAM8, ADCY6, A2M, ADAM33, ADCY5, ADCY9, APBA1, AGER, ADCY4, ADAM10, ADRA2A, ACHE, APBA2, ADORA2A, ADCY2, ADCY1, AP1M2, ADCY3, GRK2, ADCY7, ACE, ABCB1, ALB, ADAM9
Column: 12859_2014_432_MOESM5_ESM.pdf-8-APBA3

Genes (30): BRCA1, CCHCR1, ADAM8, CASP8, BNIP2, APOE, ACE, BGN, ADNP, AP1M2, AGER, APBB3, APOA2, CAPZA1, CALU, CAPZA2, APBA3, ACBD3, APMAP, CAMLG, BACE2, BLMH, ADAM9, APBB2, ADAM33, ALB, CAT, APEH, ABCB1, APPBP2
Column: 12859_2014_432_MOESM5_ESM.pdf-8-CD14

Genes (53): P2RY1, ANXA1, UTS2B, MCHR2, P2RY14, BDKRB1, MCHR1, PDYN, NMUR2, GNG2, PIK3CA, PLCB1, LPAR3, SSTR3, CNR1, CHRM2, PIK3CG, ADORA3, PMCH, GNA15, PENK, PLCB2, RLN3, TRH, NMUR1, FPR2, LPAR2, LPAR1, GNB1, RXFP4, PLCB3, UTS2, POMC, RXFP3, PROKR1, AGTR1, CCL27, PROK1, APP, GNA13, NPSR1, PYY, AGT, SSTR2, OPRK1, P2RY13, PROKR2, BDKRB2, P2RY12, P2RY11, AGTR2, NMU, HRH4
Column: 12859_2014_432_MOESM5_ESM.pdf-9-Unnamed_0

Genes (53): AGRN, CDK5, CHRNB1, BACE2, CANX, BLMH, APBA2, CAV1, CCHCR1, CALU, BACE1, CD99, AP1M2, AGER, CAT, CLSTN3, ADAM33, CLPTM1L, ACE, CASP8, APOA2, APPBP2, APBB2, A2M, CD14, ADAM10, ACBD3, ADAM17, CD81, APBB3, CBFB, ADAM9, BGN, CLSTN1, CALR, CAPZA2, CHRNA7, APP, ADNP, ABCB1, APBA3, CAMLG, BNIP2, APBA1, APEH, CAPZA1, ATF6, ALB, ADAM8, APOA1, APMAP, APOE, CD36
Column: 12859_2014_432_MOESM5_ESM.pdf-9-Unnamed_2

Genes (57): CCR10, CCR2, ADORA2A, AVPR1A, GNAI3, FPR3, APLN, HRH3, CXCL10, ACKR3, LPAR6, NPW, CCR7, HCAR2, CXCL16, C3AR1, S1PR5, GHRL, HTR2A, C3, CCL20, S1PR2, CHRM5, GPER1, GPR18, APLNR, GPR4, GNAI1, HTR5A, NMBR, NPBWR1, CXCL9, GNRH1, HRH1, CCL21, CCL5, GPR68, GRP, CXCR4, GPR65, HEBP1, GPR55, CXCL12, GNA12, GNAI2, NPB, ADRA1A, GRPR, S1PR3, DRD3, GNRHR, LPAR4, C5, CHRM3, GHSR, NMB, CXCR3
Column: 12859_2014_432_MOESM5_ESM.pdf-10-OPN4

Genes (58): HMOX1, ITGB5, KLC1, FLOT2, COL18A1, HADHB, COL4A2, EPB41L3, COL4A6, COL4A5, HTRA1, F12, ITM2A, DAB1, ECE1, F10, CST3, HSPG2, EXOC6, COL4A3, CPE, F7, FBLN1, RETREG2, HMOX2, COL4A1, IFIT3, CNTN3, CNTN2, HADH, DNAH1, HOMER2, EPB41, DPEP1, FANCM, ERP44, CNTN1, CTSB, DLG4, GPC1, HSD17B10, DNM1, HGS, HSP90B1, HSPA5, GSK3A, CNTN4, ITM2B, HTRA2, IDE, GPNMB, FKBP1A, ITGB1, GANAB, HSPB6, GPALPP1, KIAA0319L, CTSD
Column: 12859_2014_432_MOESM5_ESM.pdf-10-CLU

Genes (58): PIK3R3, GABBR2, PIK3R2, PIK3R1, MTNR1A, UBC, GRK2, RELA, ADCY8, MDM2, CASP3, CCL28, F2RL1, PTAFR, HSPA8, NPY1R, GNAZ, OXER1, STUB1, PTGFR, PROK2, ARHGEF12, ADRA2A, HSPB1, NPY5R, HSPA1A, PTGDR2, GNA11, HSP90AB1, LTB4R2, NPFFR2, ARHGEF1, ADCY9, NFKB1, HSPA5, NTSR2, GNAQ, GRB2, GNA14, EDNRB, UCHL1, YWHAZ, F2RL3, F2RL2, PTGER3, GPRC6A, JUN, GABBR1, COPS5, HSP90AA1, GALR1, GAPDH, ADORA1, CCKBR, F2R, EDNRA, NPFFR1, NGFR
Column: 12859_2014_432_MOESM5_ESM.pdf-11-S1PR1

Genes (56): LDLRAP1, MMP9, NAE1, MAST1, NUMB, PITRM1, NID1, MMP17, PDIA4, PDIA3, PGAM1, PRSS2, KLK6, PLG, PPIA, PPID, MAT1A, MEFV, MED12, PREP, NOTCH2, PRNP, NLRP3, NEFL, P2RX7, LAMA1, NUMBL, NFKB2, PRSS1, PI4K2A, NSF, LYPD3, LRP8, PPP1R2, NCAM1, OAT, MMEL1, PPIB, MAPK8IP2, MMP14, PLD1, NF1, MBP, MMP2, PCBD1, LYL1, RELN, OSTC, NECAB3, PDIA6, PRSS3, NFASC, LRP1B, LRP1, L1CAM, PAK3
Column: 12859_2014_432_MOESM5_ESM.pdf-11-KLK2

Genes (58): SNCA, COL1A2, SYVN1, ITGB1, PIN1, MAPK3, APLP2, XIAP, CASP1, TGM2, GRK5, HSPD1, UNG, PSEN2, ADCY5, TRIO, ADCY6, PLCB4, ADCY4, HSPA4, TUBB, KALRN, MAPK1, MYH9, NSF, ADCY2, CDK1, MAPK8, SHC1, CSNK2A1, CRYAB, HMGB1, PDIA3, ADCY3, MAP3K5, PRKN, ABL1, DAB2, NOTCH1, TNF, STXBP1, RCN2, DDB1, MME, CD81, GSN, GSK3B, KAT5, ARHGEF25, MAPT, ITGB5, PSEN1, SET, GFAP, FOS, ACTB, ADCY1, BCAP31
Column: 12859_2014_432_MOESM5_ESM.pdf-12-ADCY7

Genes (58): TP53BP2, TMEM191B, TGFB2, SPON1, SPARCL1, CDC50B, F2RL1, AVPR1A, COL1A2, TMEM191C, STX5, TGFB1, TM2D1, AGTR2, TAF9, TBC1D7, TNFRSF21, ADRA1A, FPR2, SERPINA3, SUGT1, SRGAP3, ANXA1, SLC40A1, AGTR1, SSPN, BDKRB1, F2R, CHRM5, TXNIP, TSPAN6, SMUG1, EDNRB, F2RL2, SNX17, ARHGEF25, GHRL, AGT, TMEFF2, CDC50A, F2RL3, TMPRSS12, SEC22C, CHRM3, APBB1, THBS1, EDNRA, SYNRG, FTL, STXBP1, GRK2, SORL1, TPD52L2, SYVN1, CCKBR, BDKRB2, TMCC2, TOMM5
Column: 12859_2014_432_MOESM5_ESM.pdf-12-RNF32

Genes (58): CANX, CREB1, CDK5, CASP6, SPTAN1, APBB1, CREB3, FLOT1, PRNP, ATF6, GNAO1, APCS, RPN2, RTN4R, RANBP9, PPIB, COL25A1, CD99, AGRN, APBA1, TTR, APOA1, GANAB, CBFB, HSPB8, PPIA, ADAM17, ADAM10, HGS, FTL, CDC37, NID1, FBLN1, PLD1, HYOU1, MAP3K11, BCAP29, BRCA1, HSPG2, BACE1, CASP4, GTF2F2, CPEB1, CAV1, TP53BP2, APLP1, TAF9, MAPK8IP1, NCSTN, NAE1, PDIA4, APBA2, MAPK10, STX5, LINGO1, CALR, NFKB2, TAF15
Column: 12859_2014_432_MOESM5_ESM.pdf-13-CLU

Genes (57): TRH, PIK3R1, GNAO1, P2RY1, PLCB3, GNG2, NPFFR2, NPSR1, NMBR, LPAR3, GSN, GRP, PLCB4, GPRC6A, GNRHR, PTGFR, GNA15, LPAR6, PROKR2, MCHR2, HRH1, PIK3CG, UTS2, LTB4R2, PIK3CA, PIK3R2, NMUR1, LPAR1, PIK3R3, KALRN, TRIO, GPR68, PMCH, HTR2A, GRPR, GNA14, NMB, GPR4, PROKR1, OPN4, NMU, PTAFR, NOTCH1, NPFFR1, P2RY11, PROK1, MCHR1, NMUR2, GNB1, NTSR2, GPR65, GNA11, GNAQ, GRK5, PROK2, LPAR4, GNRH1
Column: 12859_2014_432_MOESM5_ESM.pdf-13-GHSR

Genes (56): PCBD1, SPON1, TXNIP, TNFRSF21, PDIA6, OSTC, TMEM191C, SLC40A1, SNX17, SMUG1, TM2D1, SSPN, SYNRG, TMPRSS12, OAT, TSPAN6, TGFB1, RELN, SPARCL1, NF1, CDC50A, PI4K2A, PRSS2, NEFL, PLG, NUMBL, NECAB3, SEC22C, PREP, PRSS1, TMEM191B, NLRP3, TMEFF2, TOMM5, PAK3, THBS1, PITRM1, TMCC2, TPD52L2, A2M, SUGT1, P2RX7, TGFB2, PPP1R2, RNF32, PGAM1, PRSS3, TBC1D7, SRGAP3, NUMB, NFASC, SERPINA3, NOTCH2, CDC50B, PPID, SORL1
Column: 12859_2014_432_MOESM5_ESM.pdf-14-ACHE

Genes (58): APLNR, CXCR3, CCL20, ARHGEF12, GNA13, HRH4, ADCY5, GABBR2, C5, CXCR4, CHRM2, CCL28, ADCY2, C3AR1, CXCL16, ADCY4, ADCY9, HRH3, ADCY7, GPR55, HEBP1, LPAR2, GNAI2, ADORA1, CCL5, GABBR1, GALR1, CCR10, GNA12, ADRA2A, PTGDR2, CCL27, CXCL9, GNAI1, GNAZ, HTR5A, HCAR2, CXCL12, CCR7, ARHGEF1, CXCL10, ADORA2A, CNR1, GPER1, ADCY6, FPR3, ACKR3, GNAI3, CCL21, ADCY1, C3, ADCY8, CCR2, ADORA3, GPR18, DRD3, APLN, ADCY3
Column: 12859_2014_432_MOESM5_ESM.pdf-14-UTS2D

Genes (58): LDLRAP1, ECE1, DLG4, MMP9, KIAA0319L, EPB41L3, DNM1, HSPB6, MAPK8IP2, DAB1, MMEL1, LRP1B, MEFV, HMOX2, KLK2, RETREG2, L1CAM, HOMER2, EXOC6, LYL1, HMOX1, F12, IDE, GPC1, LAMA1, LRP1, MMP17, DPEP1, MMP2, F10, HTRA1, GPNMB, GSK3A, HSD17B10, FANCM, ITM2B, MBP, KLC1, IFIT3, MED12, HADHB, LYPD3, KLK6, LRP8, MAT1A, FKBP1A, FLOT2, HADH, MAST1, HSP90B1, ERP44, ITM2A, DNAH1, GPALPP1, MMP14, EPB41, HTRA2, F7
Column: 12859_2014_432_MOESM5_ESM.pdf-15-NCAM1

Genes (58): CSNK2A1, PLCB2, RXFP4, OXER1, COPS5, BCAP31, S1PR1, P2RY14, CASP4, NPB, CRYAB, APLP2, PLCB1, CREB3, OPRK1, RLN3, GAPDH, DAB2, BRCA1, NPW, P2RY12, POMC, APLP1, P2RY13, NPY5R, CREB1, CASP3, FOS, GSK3B, SSTR2, PYY, DDB1, APCS, NPY1R, ABL1, SSTR3, S1PR5, GRB2, HMGB1, CDK1, PTGER3, FLOT1, S1PR2, GTF2F2, GFAP, CASP1, PDYN, CPEB1, CASP6, S1PR3, ACHE, NPBWR1, RXFP3, PENK, CDC37, BCAP29, COL25A1, ACTB
Column: 12859_2014_432_MOESM5_ESM.pdf-15-MTNR1A

Genes (49): CHRNB1, CD36, CALU, ABCB1, APMAP, APOE, BLMH, CNTN2, CAPZA2, COL4A5, CAMLG, CLPTM1L, CNTN1, COL4A2, CAT, APOA2, ADAM33, CCHCR1, CD14, AP1M2, COL4A3, BGN, ALB, COL18A1, COL4A6, CLSTN3, CLSTN1, CHRNA7, APBB2, APEH, ADNP, CPE, CASP8, COL4A1, CTSB, BNIP2, APBB3, AGER, APPBP2, ADAM8, BACE2, CNTN4, CAPZA1, ACBD3, ADAM9, CNTN3, ACE, APBA3, CST3
Column: 12859_2014_432_MOESM5_ESM.pdf-16-CTSD

Genes (49): TAF15, HSPA1A, RANBP9, UCHL1, LINGO1, TUBB, NFKB1, NGFR, PSEN2, MYH9, HYOU1, NCSTN, SET, SHC1, STUB1, HSPA4, MAPK3, RTN4R, SNCA, KAT5, RCN2, MAPK8, JUN, HSP90AB1, MME, UNG, YWHAZ, MDM2, SPTAN1, MAPK1, TGM2, MAP3K11, MAPT, UBC, HSPB8, HSPD1, TTR, MAPK10, RELA, HSPB1, HSPA8, PIN1, MAP3K5, TNF, RPN2, PSEN1, XIAP, MAPK8IP1, PRKN
Column: 12859_2014_432_MOESM5_ESM.pdf-16-HSP90AA1

Genes (36): SSPN, CD81, KIAA0319L, TMEM191B, BCAP29, FANCM, ACBD3, GPALPP1, STX5, TBC1D7, BNIP2, COPS5, APMAP, CREB3, SEC22C, SYNRG, RANBP9, CCHCR1, GPNMB, TMEM191C, ITGB5, TMPRSS12, CHRNB1, FTL, CAMLG, TOMM5, TAF15, OSTC, RETREG2, CLPTM1L, LYPD3, TSPAN6, DPEP1, ATF6, RPN2, CD99
Column: 12859_2014_Article_432.pdf-1-Gene_symbol; 12859_2014_432_MOESM6_ESM.pdf-63-APP_interactors_in_YTH

Genes (55): MAPRE1, BRCA1, STAT1, PAFAH1B1, BUB1B, CCNB1, LPAR2, CKS1B, IKBKB, JUN, PIK3CA, GAPDH, EGFR, CASP3, CLTC, CBL, PIK3CG, PSMD6, NEK2, PSMA8, UBE2I, STUB1, EP300, CCL27, PLCB3, CDK1, GNA15, HSPA5, CALM1, HSPA1A, PROK1, VIM, CDC25A, PSMD8, RLN3, HDAC2, PSMA5, PSME3, TUBG1, ANXA1, MYC, UBC, CHUK, EDN1, SUMO2, COPS5, PSMB8, MNAT1, APP, FYN, PSMD10, ADORA3, PDIA3, PCLAF, DYNC1H1
Column: 12859_2014_432_MOESM6_ESM.pdf-0-Unnamed_0

Genes (65): NUDC, CEP78, NUP107, EWSR1, HSPB1, MCM4, MCM5, SIRT1, UBA52, KPNA2, DDX5, CDH1, PARP1, GRB2, IKBKE, SNRPD3, CENPA, CCNA1, STAT2, SNRPD1, GMNN, PLK4, U2AF2, KPNB1, PLK1, CTSS, TP53, TRAF6, ITGB3BP, ODF2, TBK1, YWHAZ, PRPF8, RBBP4, ESR1, STXBP1, FLNA, UBB, SNRPF, RBM8A, VHL, TRIM28, INSL3, SUMO1, SNRNP200, RAE1, NGFR, RARA, NSF, SF3A2, RPA3, CCNA2, XRCC5, POLR2D, GABARAP, MCM7, CEP76, PDGFRB, RAN, PCNT, RBL1, GABARAPL1, TERF2, BCAP31, TCP1
Column: 12859_2014_432_MOESM6_ESM.pdf-1-RUVBL1

Genes (65): RIBC2, USP11, IFT54, SKIL, TRADD, TRAF6, ST13, TNFRSF1B, PRKAR1A, MAX, EXOC7, DDX5, TSC22D1, LLGL1, YWHAZ, CD81, SVIL, SNCG, STAT1, HSPB1, EGFR, STK11, MMP2, EP300, TPD52L1, UBXN7, CBL, PCLAF, RPS6KB2, KLK5, EIF1B, EWSR1, FLNA, PIK3CA, MME, LRIF1, DRG1, CDK6, NASP, NDRG1, PRKAA1, PRKCG, FYN, RIF1, HDGF, CDK16, SKIC8, MCC, SIAH1, MAGEB2, BAG6, DAB2, BCAP31, WDR62, LGALS3BP, PPM1G, VHL, TK1, UBE2D2, SSX2IP, MSN, HSPA1A, ITPRID2, NGFR, EGR1
Column: 12859_2014_432_MOESM6_ESM.pdf-1-PCBD1

Genes (65): BCAR1, PSMD6, IRF3, HSP90AB1, ALB, RIF1, TP63, CD44, CCNA2, ESR1, PCNT, ITGB3BP, TUBG1, ARHGEF11, GMNN, CDH1, EWSR1, CD82, PSMD8, TBK1, PAFAH1B1, GSK3B, UIMC1, PDGFRB, UBA52, UBB, YWHAG, PSMD10, RELA, LPAR2, BCL6, PSMB8, RLN3, SUMO1, SIAH1, XRCC5, MAPK14, TRIM28, PARP1, RAN, TP53, HSP90AA1, PIK3R1, UCHL1, YWHAQ, TERF2, NAE1, BUB1B, SRC, DDX5, PSMA5, RBBP4, CTNNB1, RBL1, NEK2, MDM2, MCM5, NFKB1, RCN2, ABL1, KPNA2, GABARAPL1, CCNA1, MCM7, HSPA8
Column: 12859_2014_432_MOESM6_ESM.pdf-1-DYNC1H1

Genes (65): PDIA3, CSNK2A1, BUB1B, TBK1, TMPO, HSF1, BCAR1, RACGAP1, CFLAR, PSMD6, PIAS2, RBBP4, UNG, PSMA5, RIF1, KPNA2, RARA, PSMB8, MCM7, PCNT, EWSR1, SMARCC1, TOP2A, TERF2, DYNC1H1, RAD51, MAPK14, CTNNB1, SYVN1, LMNA, ELF3, UBB, MAPK8, RBL1, PSMD10, SET, BCL6, GSK3B, STXBP1, STAT2, TFAP2A, AR, NHERF1, HSPA4, BRCA2, PIK3R1, TUBB, HSPD1, MYC, HSPA8, HDAC2, MTA1, FLNA, TUBG1, CD99, MNAT1, XRCC5, PAFAH1B1, RUVBL1, ESR1, NSF, SUMO1, PDGFRB, CD81, MAPT
Column: 12859_2014_432_MOESM6_ESM.pdf-1-MAPK1

Genes (65): EMD, TOP2A, RPS27A, SRC, H2AX, BUB1, IRF3, SNRPA1, CREBBP, SMARCC1, MAP1LC3B, SMAD2, XPO1, CDC20, CDK6, DIABLO, SGO2, HDAC5, KIF2C, PCNA, PIAS2, CTNNB1, HDAC1, EGR1, SMC3, CDK2, CCT8, DBF4, RELA, RACGAP1, KNL1, NUP155, CPSF3, LMNA, SIAH1, DNMT1, BCAR1, HSF1, ATF2, MAP2K6, TAF10, NUP62, CDKN1A, CCT2, CDC45, DAB2, RAD23B, IKBKG, BARD1, YWHAG, CCT5, BCL6, PRMT5, PRIM1, HLA-B, TP63, HSP90AA1, MYB, KIF18A, UNC119, RANBP2, YWHAE, ARHGEF11, YWHAQ, MAP1LC3A
Column: 12859_2014_432_MOESM6_ESM.pdf-2-RIF1

Paper: PMC4384327 (part 1 of 4)
